Paper: PMC6711970
Source: Rummagene, which extracts columns of genes from supplementary tables. Genes are given as human symbols even where the study used another organism, and not in the table's order.

Column: 41467_2019_11665_MOESM4_ESM.xlsx-Figure_8d-Figure_8d
Caption: NCBI Gene Expression Omnibus (GEO) archive (accession GEO GSE130054). The source data underlying Figs. **2**  Source Data
Genes (7): KRT15, TGFB2, MKI67, FZD1, PHLDA1, LHX2, BIRC5
